Paper: PMC11094423
Source: Rummagene, which extracts columns of genes from supplementary tables. Genes are given as human symbols even where the study used another organism, and not in the table's order.

Column: ccr-23-2654_supp_table_s6_suppts6.xlsx-Sheet1-Unnamed_14; ccr-23-2654_supp_table_s6_suppts6.xlsx-Sheet1-Unnamed_15
Genes (88): RB1CC1, TIMM10B, MRI1, GBP3, ARMC6, WDFY4, PDCD11, VSIG4, CAND2, SLC30A5, PTPRU, MAGI2, SLITRK3, PRELP, ZNF384, KPNA3, CDH24, TEPSIN, C22orf15, SFPQ, AIG1, CYP11A1, CNTNAP3B, C12orf71, TCEA2, EHBP1L1, UNC80, UBQLN4, EIF4G2, ADGRD1, CFLAR, PA2G4, DIDO1, ATAD2B, CDH9, HINT1, CORIN, TRO, KHDC4, SLC22A1, PALMD, KDM5C, FER1L6, SQOR, RGS5, CAPN1, CES2, IFRD2, KPNB1, WDR49, TULP1, TCP11L2, SIPA1L3, FAR2, PPP1R12B, MAP2K1, GOLGA8F, ASL, DUSP16, IGF2R, ZP4, SPEF2, ADH6, CYS1, SLC25A26, NAV1, HAUS7, MTOR, TNC, NT5C1B, AKAP6, ARID1B, TTLL11, EPHA1, SIPA1, CPSF2, ZNF600, ZNF395, KIAA1217, MAPK8IP2, PPARGC1A, LARP4B, AXL, SF3B2, NFAT5, NMBR, ADGRG1, GBE1

Column: ccr-23-2654_suppl_table_s7_suppts7.xlsx-Sheet1-Unnamed_1
Genes (25): MAPK13, MAPK3, PRKCD, MAPK1, CLK1, RPS6KA3, EIF2AK2, MAP2K2, MAP2K1, ROCK1, AKT1, PAK2, ATR, RPS6KA2, SRC, CDK1, MAPK9, RPS6KB1, AURKB, ATM, GSK3B, CDK2, RPS6KB2, MTOR, RPS6KA1

Column: ccr-23-2654_suppl_table_s7_suppts7.xlsx-Sheet1-Unnamed_10
Genes (388): CNOT12, CARHSP1, AKAP11, LIG1, DMAP1, EEF2K, PBK, HNRNPH2, LRWD1, LMNB2, RIF1, NIFK, PPP1R12C, TSLIG2, SKA3, STAT1, NCF1, DNAJB6, URI1, STAT5A, SAMHD1, ANAPC2, CEP55, CHAF1A, PDPK1, PGK1, NUP98, LMNB1, NFATC2, VIM, UBAP2L, SQSTM1, BAD, ELAVL1, NR3C1, EZH2, CHD4, GSK3A, SON, CCAR2, PLEK, PTPN2, CLTC, DBNL, HNRNPH1, MYL12B, MEF2C, XRCC6, WNK1, CLIP1, RPS27L, GTF2F1, BRAF, GORASP2, RRM2, ABI1, DNMT1, PRKAR1A, OGFR, NUDC, CDC5L, MYO18A, ANAPC4, SMC3, SMC1A, POLR1G, RAD9A, SIRT2, NF2, WASF2, HMGCS1, PSMD1, PSMD11, MAP3K2, BLM, EIF4G1, BAZ1B, PSMF1, INCENP, TPR, ROCK2, MAPK1, ORC2, AHNAK, UBA1, PDE3B, PSMA5, NDRG2, MTA2, GMPS, USP10, PPP1CC, DNM2, LIG3, CSNK1E, SF3B1, RAD50, CEP76, OIP5, RPS27, MYL9, GAPVD1, UIMC1, CHAF1B, TACC3, ARID1A, KHDRBS1, NUP210, FES, ATM, RPS6KA3, NCOA2, TFDP1, LRCH3, NIBAN1, CCNK, PAK2, NCOR2, ACTA1, MAF1, RANBP3, LMO7, SRRM2, GIGYF2, SNW1, DNM1L, RPS6KB1, RPTOR, DNM1, RIPK2, PML, C9orf40, HTT, SETDB1, NUCKS1, SRF, CANX, PSMD2, MCM3, SNRNP70, STAT3, PKM, ELL, DTL, SRSF11, RICTOR, UBXN2B, KIF22, EIF2S2, STMN1, EIF4EBP1, ARHGDIB, CLASP1, BCLAF1, SGK3, RSF1, RPS6, RBL2, NPM1, PARP4, GPS1, HSP90AB1, MCM4, ATF2, TBC1D4, FLNA, H1-5, DDX3X, AKT1S1, PPIG, TAOK3, LCP1, CDKN1B, SHC1, MAP2K1, EEF2, BAZ2A, CREB1, ILF3, PHF14, PPHLN1, ILRUN, PPP1R12A, POLA2, DCK, TOP2B, MARCKSL1, PRPF31, NUP107, KIF4A, INSR, MAVS, NUP50, NFYA, CDK7, RPL8, ARRB1, CIZ1, MDC1, PHF6, SUDS3, RAF1, LYN, CCDC88A, TCOF1, TOP2A, MORC3, EIF4B, GBF1, MCM2, CIC, MAP2K2, NAGK, RANBP2, MTA1, TERF2, HSPB1, H1-4, PELP1, NUCLEOLIN, NCF2, MKI67, USP16, RCC1, IQGAP1, HNRNPD, ETV6, BLVRA, DDA1, SNAPIN, TP53BP1, UBXN1, PHF8, ZC3HC1, AAK1, CAD, JUND, NSFL1C, GORASP1, SSH3, HMGA1, ORC1, PARN, PARP1, CBLB, GTF2I, HNRNPK, SP1, SH3KBP1, HSF1, CGGBP1, CDCA5, ARHGEF6, ERCC6L, IQGAP2, SLBP, TRIM28, MNAT1, STAT5B, PRC1, PPP1CA, PPM1G, RPS6KA4, PNKP, BRD9, ANAPC1, SRRM1, EMD, CEP43, MED1, HUWE1, ANKRD17, TERF2IP, EFHD2, PEA15, XPC, PIK3R5, CRTC2, ARAF, RSRC2, PRKCD, RUNX1, HMGN2, SLAIN2, CDCA8, ADD1, UBR5, PRKDC, CSNK2B, WDHD1, ZCCHC8, MAPK14, BRD4, NCBP1, RBM39, SRC, RUNX2, LCP2, BABAM1, ZYX, NME1, TFAM, PIK3R1, TMPO, NCAPD3, NCOR1, DPYSL3, SMARCC1, TPX2, MED14, GYS1, DDX52, MAPKAPK2, TGS1, SCRIB, RFX1, PDCD4, OFD1, GSK3B, RPL11, PLA2G4A, CCDC6, RB1, SMARCC2, CETN2, RBM3, FARSA, CAMSAP1, NDC80, ATAD2, NHERF1, CDK2, PATL1, POLR2A, RMI1, SCML2, KHSRP, U2AF2, RPS3, LMNA, SSR1, IMPDH2, AKT1, SETD2, SIRT6, RBM17, NUMA1, LARP1, ACLY, SOS1, RPRD1B, NUP153, GIT2, ACBD3, CHEK1, DAP, KAT7, RPL12, NCK1, GAB2, VHL, RANGAP1, MAPKAP1, PBRM1, FOXK2, ACAP1, SUN2, TTK, PXN, EDC3, PPP1R2, CDC20, EP300, ARID4A, RCAN1, PEBP1, SMARCA2, ARHGAP35, CUX1, NBN, NOSIP, PTK2B, RCSD1, SUPT5H, HNRNPUL1, DPYSL2, MTOR, COPB2
